Paper: PMC3070490
Gene lists read by software from the paper's tables and supplementary files (Rummagene). Names were converted to human gene symbols, whatever the organism studied; row order is not kept.

Column: v1.xml-Table_1-Proteins
Genes (15): IFT122, DYNC2H1, WDR35, IFT140, KIF3B, IFT43, TTC21B, IFT81, IFT172, IFT88, IFT74, KIF3A, KIFAP3, IFT80, WDR19

Column: v1.xml-Table_1-Unnamed_2
Genes (6): IFT20, IFT52, IFT57, IFT54, IFT27, IFT46

Column: v1.xml-Table_2-Syndrome
Genes (7): RPGRIP1L, ARL13B, CC2D2A, TMEM67, NPHP1, INPP5E, CEP290
